Paper: PMC3338693
Gene lists read by software from the paper's tables and supplementary files (Rummagene). Names were converted to human gene symbols, whatever the organism studied; row order is not kept.

Column: pone.0036274.pdf-4-Unnamed_2
Genes (11): MT-CYB MT-CO2 MT-ND3 MT-CO1 MT-ND4L MT-ATP8 MT-ND5 MT-ND6 MT-ATP6 MT-ND4 MT-CO3

Column: pone.0036274.pdf-7-Unnamed_1
Genes (10): MT-CYB MT-ND6 MT-ND5 MT-CO3 MT-ND3 MT-ATP6 MT-ATP8 MT-ND1 MT-ND4L MT-CO2
